Gene lists read by software from the paper's tables and supplementary files (Rummagene). Names were converted to human gene symbols, whatever the organism studied; row order is not kept.

Genes (1664): RND1, H2AC7, RPS29, PTPDC1, SPANXN3, HAPLN3, SPOPL, CER1, ADAMTS2, RAB40C, MYLK, PLAAT3, COL20A1, FOXM1, RND3, PTP4A1, TNRC6C, KLHL10, TPP1, KMT5B, C9orf152, ADO, SWSAP1, DIPK2A, EIF2S2, BEST4, SMG1, CXCL14, CNTN1, HSD3B7, FYRD1, CKMT2, SLC22A1, ISL2, TENT5C, HOXA4, DDX47, MORF4L1, MTHFSD, H3C12, CES3, LRRC17, ABAT, NIPAL3, ZNF121, EIF1B, TREML1, TMEM170B, SLC6A12, MGLL, HSPA2, SHISA2, PTGR1, MOG, RNF185, SEC14L4, ZNF132, BBOF1, DNAJC2, RBM8A, CISH, TRIM72, PANK2, HKDC1, RAG1, C17orf67, AMN, DPP4, SUPT7L, KLRC3, CD109, ZNF573, BLOC1S1, SUDS3, KRTAP5-9, ASS1, GDF6, PNLIPRP2, CALN1, HOXD8, DNAH3, DHODH, SPRN, LAMP1, IDNK, POLR2F, MC1R, C9, IL22RA1, LIN37, PPDPF, MYOCD, MON1B, TPSAB1, FBP1, CFDP1, MECOM, IQGAP2, MORN2, DENND2C, TUBA3D, RPS19, UTP11, GPR179, NUP50, CCDC159, TRAPPC2, ATP9B, PLXNB1, NUMBL, IFT88, BAG3, AQP8, LRRC3, SLC2A13, RRN3, PCDH20, KLF11, CPA2, KL, MAP1LC3B2, SLC38A4, RPP40, CFHR4, KDSR, DOLK, CLASP1, CERCAM, GPR152, DPM1, SESTD1, TTLL8, FURIN, RTF1, UBE2L3, TBC1D25, PDZD2, TCEAL8, PPIB, CTSD, SNX32, KRTCAP2, CCNG2, UBE2NL, HSPE1, WNT3A, ATP5F1D, PPARA, PAM16, SHCBP1L, PRR16, ARK2C, KATNBL1, ARHGAP35, HMGXB4, GSDMD, KPNA2, ZNF426, NPY1R, TNPO3, SBDS, YIPF5, OR6P1, AGT, GALNS, CDC42SE2, CEMIP2, AIMP1, CPHXL, HSPB1, ATG16L2, CYP2F1, TOMM70, SAMM50, NLRC4, CHCHD6, FAM187B, ARHGEF19, MRGPRX4, NHERF2, DYNLT4, TAX1BP3, MAGEA4, EHD2, ZBTB18, MFSD6, GLI4, DHX36, NR6A1, POR, FMR1, CSF3R, VMAC, SLC3A2, ERAL1, PYROXD2, SLC24A3, TACR3, TBX3, LRRC72, NEIL1, MED27, SORL1, AMDHD1, GPRASP2, ERAP1, ARSA, LCN9, CRB3, TMSB15A, ANTKMT, CRP, GNMT, MINDY2, ZFYVE27, TAOK2, ENPEP, STK39, ABLIM3, KCNA2, FCHSD2, COX5A, TMEM250, SLC7A2, GLDN, ZNF8, MSLN, ARSK, SGSM2, GDPD5, UNG, AIMP2, COPB1, TMEM176A, ACSL4, ABHD17B, POTEE, PLIN2, RNF216, FOS, PRDM6, MRPS22, ACACB, KMT2E, LITAF, PPP3R2, GLS2, TRIM68, SMIM12, GNA13, RPS20, ZNF703, SLC25A41, NT5C1B, DHRS3, SOD3, OR9Q1, EXOC2, KCNJ11, PRPF40A, MAP6, DEFB110, MAFK, CD68, SLC37A2, MSMP, RPL18, GLUL, HMGCS1, ZNF391, KRT8, SREBF2, OR1S1, EIF4EBP3, CLN8, ZBTB7B, EMILIN2, ZNF441, ACOX3, GTF3C5, B3GAT3, HSD17B6, MRPL34, ACSL3, CYP51A1, ATF4, SMIM30, HSP90AB1, TGM2, IL17RE, CYP4F2, WDR64, TBXT, IGFBP3, EPHA2, CLEC6A, HSPA6, CCDC171, USP1, ELOVL7, JAK1, SLC60A1, KCNK1, MCM9, NDUFC1, CUL3, DNA2, CASP6, ZNF707, MYO1H, METRNL, CHAF1B, MTX1, RPL8, SNIP1, RMND1, NOP10, GDF5, MCMDC2, EIF6, FKBP4, ECHDC1, PKD1L2, DYNC1LI1, SLC8A2, GPX4, MCUR1, SLC17A1, ZC3HAV1, FDFT1, HSPA8, PIGC, MIA2, CYTH4, RFXAP, MYO10, CXCL5, SIGLEC14, TRIP10, TMPRSS15, AGRP, SERPINA10, NPM2, M1AP, ADAMTS7, TRAPPC13, COPS6, KLF15, FXYD2, LPIN1, TRPM4, S100Z, APAF1, ZNF454, SULT1A2, MID1IP1, NOTCH4, ODAPH, PRPS1L1, UBL7, AMY1A, ADGB, KCNMB1, PLP2, JUN, P4HA2, MAP2K1, NUDT17, IL20, PAH, HMGCR, SNTA1, YAF2, WASHC1, EPHA4, MYORG, CEP78, TIMM23B, AADACL3, UBE2G1, SLC22A15, WDR73, ERH, COQ6, DCAF17, GGH, SERP2, GANC, LUC7L3, FOXL2, DZIP1L, PRPH2, EPC2, TMEM185A, COX6B1, IMPA2, MSH3, TNNT1, GEM, EXOC4, FYTTD1, PHB2, PPP2CB, CYP26A1, GLB1L, AQP6, SIGMAR1, SLC16A6, CD63, MYMK, POLR2G, IRGQ, PPID, PSENEN, GBF1, CD80, ITFG2, ERGIC3, PRAP1, TBC1D2, GNAZ, PMS2, TRAM1, H6PD, SHTN1, CHN2, CCT3, ARFGEF3, SERPINB1, KRTAP19-7, SMYD2, LRRC40, EVI5L, TMPRSS13, DNAJA3, CLSPN, LEKR1, ATP5F1C, SLC1A6, CENPF, EBP, ABCC11, PTTG1IP, MVD, DMWD, CTNNA1, TBC1D8B, S1PR4, FAAP100, CLDN2, LONP1, SMARCAL1, SCAP, COL6A5, TIMP1, PROX1, RPS27, BRDT, ARHGEF17, ARG1, GABRB1, IFNGR1, TMED1, CETN3, ACE, CLVS1, SPINK1, TP53I13, NRARP, RANBP10, ANGPTL6, GJA5, ZXDC, TBATA, TM4SF18, SOX8, EME2, ERO1A, RNF103, COG4, ITGB7, SLC25A22, GSTM3, EIF2B4, SPAG5, BBS1, SAYSD1, SLC6A13, CYP2W1, CLRN1, LZIC, SHISA5, NLRP7, IER3, CLPTM1L, SLC30A1, PNPLA3, CAMK2B, HSPA1B, IGF1, ATP6V0D1, CP, TNKS, H3C2, H3-4, MYL11, BCAN, RIMS1, TMEM260, SNAP23, MTERF4, LAMB2, MT1HL1, POP1, SERGEF, PLEKHM3, OSBP2, THAP1, SIVA1, NDFIP2, FFAR4, PRSS8, FGFR3, RNFT1, CRIP1, DDX5, CFAP46, PPARGC1A, ASPH, ZNF658, KCNJ12, MTBP, MYLK2, WNT1, FGFR1OP2, TPI1, BORCS8, CXCL2, CRYGD, OR2T10, GPRASP3, CYCS, TGFBI, OXSR1, TCHHL1, TMEM168, GCGR, C8B, GRIA2, SLC11A1, USP49, SNRNP70, SCAND1, OR4N5, CAST, DEFB107A, ZBTB39, PCOLCE, CT55, GABRD, UBE2I, CTSK, PTPN6, ADGRA3, TP53, RS1, FSCN1, CYP26C1, MYADML2, GPR151, CTDSP2, DES, NPM1, TAGLN2, CNOT11, CYP2A6, FOSL2, CIB1, DDX54, ITGA5, CCDC91, SPPL2A, NNT, TMBIM4, CKS1B, GMPPB, CSGALNACT1, RTCB, TP53INP2, NAPA, SERINC2, MED12, PATJ, TMUB1, FKBP8, CRX, ARC, SPRR2A, CAMTA2, RNF151, GCLC, NUB1, GNAI2, CHRNA10, TSNAX, TUBB2A, UHMK1, DSP, WASF3, TAF7, SLF1, NUCLEOLIN, NUCB2, SLC13A3, YWHAE, DDX6, DDC, ETFA, UBL3, GPSM2, TP53TG3, TRAPPC3L, PGCKA1, GDI1, ZNF382, FUS, COX4I1, NR1I2, ARHGEF15, KRTAP8-1, STX17, MRPL21, SNX3, TRIM35, JAKMIP3, ANP32D, YARS2, SZRD1, SERINC4, VENTX, UTP4, SPHK1, TBC1D2B, NKAPL, PIGB, FLG, FGL1, F9, OR6C76, DCAF11, TMX2, BTG1, B3GALT5, CHCHD2, NEDD9, KCNK6, ACOT11, TMEM200A, NUDT16, WIPF3, ATP2C2, APOA4, LAMTOR1, YWHAB, TUBA3E, UQCR11, TMEM169, MAP3K4, CHRNA6, CEP250, OTUB1, ZBTB38, SCARB1, PRPF39, USHBP1, NALF1, ZNF197, ECHDC2, LOX, PHF1, NEDD1, RIDA, PTPN23, WDR36, UBE4A, HSF1, ZRANB3, SLC22A4, ZWINT, MUC6, FOSL1, SEL1L3, CPN1, ABCB4, OXSM, TAF13, SPIN2B, GBP4, SNX1, CEP128, SPNS2, TRAPPC3, ADAM30, KANSL1L, KCNA3, LEAP2, RAI1, PNN, OR2H1, PPP2R1B, SDS, CCNY, TEX13D, FBXO11, ZNF92, GLIPR2, TUBGCP3, ARHGAP6, TIAM1, MYO1G, KRT35, GUCA1C, SPACA1, TRIM5, HGF, PRDM4, ZNF550, CPB2, LPCAT3, NPSR1, LRRC9, RNF14, RXRA, C1orf210, EIF3E, CPA4, SMC4, ZFP3, PADI2, KCTD10, TNNC1, ATP5MF, FDPS, COX6C, PTPN13, CXADR, ADAM9, APOM, EPHX2, RPL37A, PTPRR, SNCA, KRTAP27-1, TCP1, PLS3, PRR23C, GTF3C6, ASPG, TRIM45, ARHGAP1, DNAJC10, IGF2BP2, ZNF821, ERG28, SEC23A, OR52B6, LAMC3, DAPP1, RARRES2, ENTREP2, PPP1R15A, FADS6, SGK3, SINHCAF, TUBB8, LDHA, APOL1, ME2, HNRNPCL1, LSS, CDY2B, FOXJ3, STEAP3, SNX21, PLSCR4, RPL10L, ZKSCAN5, CPNE3, MPG, UBTD1, SLC25A3, AP1AR, SFT2D2, LAMB3, PTCD1, SORCS2, ZNF486, PIGN, FLOT1, PCSK1, TRMT1, HDAC5, NTSR2, ITGB6, CHRNA3, TTC28, HLX, SF3A2, FAM25A, ZNF302, S100A10, CD151, HERC5, CELA3B, GPR142, DIO2, HIKESHI, METAP2, BCLAF1, VAT1L, RIN1, IVNS1ABP, ST6GALNAC4, RASSF2, CDKN2D, OSBPL11, SQSTM1, TSPY1, DCUN1D1, CRIPTO, ZNF346, AHSP, ARB2A, DESI2, FASLG, HNRNPF, DCPS, TLR2, TRPM1, KIF2A, RBP7, VAPB, SVIL, PGRMC2, PDGFRA, CLEC3B, SMIM19, RHOB, SSMEM1, MAGEL2, KITLG, SLC27A2, OR5AU1, COL1A2, SLC22A25, ITGAX, WNT2B, SLC26A3, ATP11B, KRT15, PSG6, ELAPOR1, VAV2, KCNE2, ZFR, FOXA3, POLR1B, PPP1R42, CNIH1, WSCD1, TOMM40, RPL35, SNAI3, EDF1, PHYH, CD1A, DYNLL1, PSORS1C2, RPS28, OPTN, ZBTB26, RPL28, VSIG2, ZNF804A, KDF1, RPL17, CRY1, PGK1, RGL2, C10orf90, TMT1B, UQCRC2, NEMF, RELT, GCSH, DPPA4, VNN1, KLRG1, KIF13A, HHIP, XYLT1, PNPLA2, PDGFA, HSD17B13, JUND, TIMMDC1, SH2D5, PPP2R2D, IL15, SLC22A7, DESI1, ANKDD1B, H2AC19, RUFY4, ACADM, FXYD7, PCMTD1, CHMP2A, RPLP1, EFTUD2, GRSF1, MPZL3, SAMD5, BBS12, BDH1, HADHB, MRC1, LCN10, RAB2B, RPL11, UBE2D1, SLC22A13, LIG4, COQ4, UBE2Q1, PPP2R3C, SLC30A8, NIFK, CACYBP, SP2, OR5T3, STK32C, SLC17A9, CARMIL3, RSPO3, TWSG1, H3C4, VEGFA, LMAN1, CRLF1, GPRIN2, TRAF2, DPPA3, ZFP90, ITIH4, SRSF4, PPDPFL, ZNF37A, OR9A2, MORN5, METTL21C, MARCKS, ADAMDEC1, ALDOB, IDI1, MICAL3, NDUFA1, HSD17B1, KMO, DRC4, DPY30, HMGB2, DRG2, CDHR5, GCSAM, NOCT, STIM2, ZNF571, APP, GSTZ1, COQ8A, GREM1, CLEC1A, MACROH2A1, CCSAP, IMPDH2, SNAPC1, TTC36, NDUFB2, SRPRA, RPL29, ELP1, GPR141, NDUFB8, TBX2, MGAT5, JAK2, UGT2B15, TJP1, HSPA4L, TK1, FAT3, AADAC, TEX14, MT1G, BTF3, RNF4, HSPD1, EIF4G2, MRFAP1, EPHX3, SUMF1, ZNF134, TUT4, ID2, TVP23A, GRAP2, LYPLAL1, CARD8, SFMBT1, TNMD, SYNJ2BP, LCE3D, LRGUK, OR12D3, ABT1, CDADC1, GRHL3, C6orf15, CYB5R3, ZSWIM7, NPR1, CASKIN1, SLC2A11, C1RL, TIPE1, DNAJC18, DAAM2, RSPRY1, SH2B1, ERV3-1, POU2F1, CLDN19, LYPD4, SMIM31, RPL15, GPR39, LYPD1, SLC39A10, UBXN6, ANKRD46, ANXA3, LCE3E, CSTB, ZFYVE1, PLPBP, MRPL33, TCAF1, TMEM275, TOR4A, MIF, ESRRG, SPIRE1, EFCAB12, CEP192, ZDHHC2, EDDM13, LGALS3BP, KRTCAP3, EPPK1, CNNM3, A2M, AKAP6, TRAPPC11, ZNF705A, LAMP2, LYPD5, BTBD10, XCR1, EGR1, RALGPS1, LDAF1, BMX, RBM47, OSTM1, CLMP, SELL, TOMM6, C7, MSMO1, TMEM106A, CTSB, CCZ1, NHLH2, GALNT7, MAGEE2, ALAS2, SPATA4, ENO2, RPS21, RAB21, CMTM3, KCNMB3, NDUFS2, SQLE, TNFRSF10B, MAPK6, C16orf89, ZNF880, PAX7, GRIFIN, C19orf47, MS4A5, OR10D3, POLN, ZFP36, MEIOSIN, ATF1, PTHLH, SDF2L1, OXTR, GAB2, SEC14L6, HSP90AA1, TM4SF1, CCR2, MACC1, TMEM86A, OR2B2, SLC38A3, OR2T5, ACTN2, HSF5, EEF1A2, XRCC1, PCSK5, THSD4, ZBTB40, ATP6V1B1, KRT18, UPB1, AUH, ANGPTL1, TLCD3B, STK38, ZNF502, TFAM, H4C13, XAGE1A, ATP5F1B, FCGR1A, ZBTB10, CCL1, TNFRSF13B, SEC61B, LEPR, TCAIM, CNNM2, CRYGN, CDC42EP1, PLA2G2D, FEZ1, ZFAND4, FGD6, TSKS, RPL37, MT1M, HLF, SELENOT, DCD, RNF182, RBCK1, H2AC25, ARHGAP36, KCTD12, PTPRM, DNAJC30, TOE1, ZCRB1, KCNMB4, MST1, SHANK2, GABRA4, UBXN4, PAAF1, PRSS48, BSND, NUDC, SLC25A15, GJA8, QTRT1, SLPI, MRPL41, IL36RN, ATXN2, GOT1L1, GLMP, ASB7, FXYD6, ZPBP, ATP4B, KCNK10, CRELD2, GRAMD2A, MRPL2, EPDR1, MPDU1, TMPRSS9, LY6E, SCN4A, SERTAD4, NPHP3, HINT3, ALDOA, RAB7A, C5orf58, EZH1, BAALC, GNG10, TRUB2, GOLM2, IRAK3, DLAT, TTK, AS3MT, PSMB11, TAT, LNPEP, MAP6D1, DDX3X, ALKAL1, TANK, NOTCH1, MIF4GD, SAXO4, APOE, ALG8, MBNL2, ANKAR, GYPB, NCOA3, LRRC52, CEBPD, MIEN1, DUSP1, HSPH1, PXMP2, SPRR2E, KCNQ1, HLA-E, TMC3, CATSPERH, SENP3, SNX20, DHX9, NES, PDXP, CST8, PPP1R3E, DAD1, OR56A4, VPS25, DDI1, PITX3, DBI, MOSMO, DENND2D, RNF111, PCSK9, CLDN17, ZSWIM2, NSD1, TGM1, CCDC150, PSTK, PGD, DNAJB1, RIC3, ADCY5, SLCO1B3, ACY1, ATP7B, ANKRD22, RMP64, DUSP11, RHOBTB2, CYP2B6, ELOVL2, HOXD13, HCFC1R1, FBXW4, TEKTIP1, CCIN, TTC3, AK1, PPP3CA, TAF1B, C10orf62, HMCN2, MRPS24, PRPF38B, F10, NAGS, ZFP62, SDC2, SLC25A25, PSMD12, PTGES3, CREB3L3, TUBB4B, MGP, SLC66A2, CABYR, MICALL1, NDRG2, H4C5, MS4A7, H2AC1, RASSF5, HOXC12, ACOX1, HTR5A, CD14, SLC25A32, MCL1, ARHGAP39, ARMC1, SLC11A2, GFRAL, MAL2, PPP1R15B, GMPS, C8orf88, SLC35G1, PRG4, TRIM8, KIF12, HPCAL4, CDH2, THOP1, UFSP1, MKKS, CUL5, ULK1, HCCS, LGI3, RUSF1, STAT5A, ZNF780A, MYH9, PRNP, OTOS, SORD, STARD4, AURKB, TP53I3, ADGRA2, APOA1, CC2D2B, ICAM3, TFRC, FAM177B, GSTM1, PHOSPHO2, AFG1L, MSH5, CCDC136, IGSF23, PFDN6, BBS7, EMC3, OPRD1, SOSTDC1, SPIC, DLX1, MAGEB16, HEXB, ZBTB8B, PDLIM3, ADIRF, CIAO2B, ATP1B2, ZBTB24, SETSIP, USP5, CERS2, PGBD1, NDUFB5, RHBDL2, INSIG1, KIF9, PHF5A, SCN8A, SLC22A14, WBP2, DKK4, TSLIG3A, ADORA2B, KCNAB3, SLITRK1, NRK, FGF5, PRG3, HPF1, PHLPP1, ABCD1, CCDC57, PRDM5, VDAC2, STAR, DTX3L, TSKU, HAL, YWHAG, NUTM2A, RGS9, GNG14, CARNS1, STPG3, HPX, MYO1C, CRABP1, ALOX12B, DGKH, SLC25A18, HMGCS2, HEPH, NAALAD2, KDM5A, NDRG1, PCGF5, MTSS2, OR6K3, HCFC2, GATB, GID4, RBM20, TBX18, RFPL1, ARHGAP23, CHMP1B, KIAA0232, TYROBP, FBXL15, ANKHD1, GPKOW, SF1, HDHD3, PAX4, DDX39A, ADAMTSL2, TTC33, INMT, FAM117B, DDIT3, CRNKL1, CLDN15, BGLAP, TADA3, DECR2, SLC50A1, VNN2, HSPA4, GLDC, PERP, PRR23D2, KBTBD11, AARS2, CIBAR2, HSD17B7, NPBWR1, BMP3, C15orf40, RP9, SDHD, IKBIP, XKRX, NUDT8, ERICH5, AQP9, EGR3, EHD1, SEC24A, MT1A, CD5L, BPIFB6, CIDEA, SLC38A10, NSMAF, ENOPH1, CDKN1B, GBA3, DEFB134, SMYD3, MET, CEACAM21, CYP4A22, ZBTB43, CENPB, ZBTB41, EPN3, AADACL4, KLF2, REXO2, FAIM, CSRNP1, KCNH7, CTSL, CATSPERZ, COMMD3, TMEM106B, BLOC1S4, FAM13A, OR4N2, EQTN, ZNF695, FPR1, RAPGEF3, SRRM2, PROC, GRID2, SLC23A2, SPPL2B, ABO, TBC1D15, TRIM36, ASRGL1, NMUR1, PIP5KL1, SLC38A2, COX8A, MSN, BPHL, FAM221B, MND1, GPR162, PXDN, SLC23A3, TBK1, SOD2, HNMT, CYP4F12, STXBP6, ANGPT4, OR14I1, KIZ, RAC2, ZNF7, C5, LRRTM4, TMBIM6, LRCH3, MCTP1, OR9K2, HPD, AVPR2, HSPA1A, TTC17, SSPN, ARAP1, LSMEM2, MRPS10, AMOTL1, PIAS3, TMEM123, ATP8B2, CYP8B1, GSK3A, FANCA, LRTM3, MICAL2, GPA33, CSDE1, FN1, TSPAN19, ASCL1, PNP, AHR, GPR22, ATP1B3, BAZ2B, ABCA13, COL4A3, CDC37, GMPPA, FGFBP3, CD24, HTRA4, TXN, B2M, STAG1, ALMS1, EFNB1, MDH1, HAUS5, PCDH18, TIMP2, NPLOC4, MMP7, PDE2A, XBP1, AGFG2, PRRC2B, THAP3, RESP18, NTN3, OPTC, RNF7, NUFIP1, PLCH2, MPV17L, SLC12A2, CDV3, HNF4A, KRT73, BAAT, DNAJC5G, COXFA4L2, EMID1, NBDY, DEFA6, NBR1, RPS27L, LIMD1, OR2B11, NBAS, STRA6, GAMT, IL36A, UIMC1, LURAP1L, LRRC57, FAM167B, CEP19, TRIM67, PLCB2, PCNX4, RXFP3, DIP2B, DDX49, SERPINH1, DPYS, OR52I2, BRI3, EGFL8, ZNF417, B4GALNT4, MOK, IPO13, CMKLR2, TMEM14C, KCNS3, GTF2IRD1, ILF2, PLA2G2A, MTNAP1, MIS18BP1, GORASP1, EPN1, DCXR, CTSZ, COPA, ZKSCAN4, RPL34
Column: media-5.xlsx-Markers-Gene
Caption: specific pathways across liver zones and the portal triad (Extended Data Fig. 1d and **Extended Data Table 3**)  Extended Data Table 3: Significant genes and pathways following the zonation gradient in the GeoMx DSP WTA data

Genes (253): HCN4, PIGG, DLG3, EPHX3, CCIN, CSRNP1, CDC50A, AQP6, ETFB, MRPS33, GGH, ANAPC13, PLEKHM3, KCNS3, PEX11G, HSD3B2, BLOC1S5, COX4I1, CDH7, SEMA3E, CCER1, WFDC13, TIAM1, GRM5, MCTP1, FSTL5, OR5T2, EEPD1, CCDC177, BMX, GEN1, MACC1, KCNJ4, LRP6, EXT1, B3GNT3, TOMM22, MBOAT2, GLO1, IL36A, CTCF, NUP93, ANGPTL6, VHL, CYP4F2, LIPH, CDCP1, BMF, STARD8, TTN, MNX1, PATE3, ACSM1, M1AP, ZBTB20, CORO6, EPOP, CUL3, ACSL3, MYO1C, ALDH5A1, CCSAP, ZBTB41, BEGAIN, PARP11, ZCRB1, TBKBP1, CNTD1, AS3MT, UBE2U, MSLN, GMNN, NAA16, ATP2A3, USP12, RAB24, DGKH, STK39, ASTL, OR5L2, TRIM68, TRANK1, LRGUK, KRTAP4-2, C17orf67, DNAI1, FBXO34, DHX9, DCDC2C, CLDN19, METAP1, ZFAND5, FSCB, RALGDS, TMEM106C, STXBP5L, C16orf89, GTF2B, ERI3, ZC3H14, MRPL34, OR5H2, ARSA, DCAF17, ADCY5, CCNG2, PTAFR, GPRC6A, GBP4, TM4SF18, OR4C16, IFNA2, ST7L, PDZRN4, C12orf42, HMCN2, BCAN, SELENOK, ARSK, PTHLH, ACSL6, DPPA4, DPM1, MCM9, PDLIM3, TNRC18, MMP7, GPANK1, FTHL17, SPEM1, DEFB134, SMYD2, STT3B, PSMB11, ABCA4, NEK2, C9orf152, JPH2, MIF, KIAA1143, OR52I2, SFT2D2, FAM171A2, EIF4G2, IKZF1, AIMP1, SPTBN4, P2RY8, BRCA1, MAGEB16, GPRIN2, NEIL1, OVOL1, ENO2, PATJ, SSH3, NAA30, FAM221B, TTC17, ZNF280B, GABRQ, PJA1, CENPF, MGAT5, GRAMD2A, IMMT, CDH1, MIF4GD, TMA16, CADM4, GREM1, MYLK2, ZNF230, CKMT2, GOLGA2, ZNF696, KLLN, HERC5, TUBA3C, GNB2, TOP1MT, TUT4, VRK2, POLR3A, RBM44, RGS19, RAG1, ERICH3, GDA, MTX1, NIBAN3, DET1, KCNJ16, EDDM13, TTC9C, STPG3, TPD52L3, TIGIT, ICAM4, CILP, PKHD1L1, OR52B4, MYL11, NAV2, MDFIC, MAP3K1, TMEM250, FAM181B, C15orf40, TWSG1, INIP, FBP1, LRRC39, TENT2, ABHD16B, SELL, HIVEP1, TTC33, NRBF2, C15orf62, ATP6V1B1, DHX35, IKZF4, PRIMA1, CCL25, FAM180A, TSGA10IP, LYPD4, HTR5A, HTATSF1, SELE, HOXD1, IFNA13, LANCL1, RSPH10B2, OR10X1, KIZ, TMEM260, FOXRED1, REXO4, COX7A2L, GYPB, COMMD3, TMEM275, GDPD5, MROH9, IMPA2, WDCP, E2F3, EZH1, PVALB, CNBD1, PABIR3
Column: media-6.xlsx-Zone1_Markers-Gene
Caption: and the portal triad (Extended Data Fig. 1d and Extended Data Table 3 and **4**)  Extended Data Table 4: Differentially expressed genes and pathways for each region of interest in the GeoMx DSP WTA data

Genes (62): TEX12, GBX1, NHLRC2, SNX8, GKN1, KRT71, CRLF2, SLC25A29, FUT5, NR4A2, MYL3, CDNF, KREMEN2, HOXB9, PAPSS1, LPAR2, LGALS8, CNDP1, MR1, CABP7, CDK2AP1, KCNK6, MAP3K10, SEMA4B, MYBBP1A, NOX1, HRAS, MSL2, EPB42, PLEKHG1, SLC66A1, GP2, RCVRN, PGR, SPAG7, XKR8, EDC3, NNAT, LGR4, MARCHF8, PNLIP, ADM5, VIPR1, FAM222A, USH1G, SLC2A8, FNBP4, SPDEF, PCGF6, BLMH, NMRK1, SLC13A4, S100A3, PNLDC1, CACNA1S, SLC35D3, BPY2, CCDC22, PNPLA7, OR56A5, FAM50B, GTF2A2
Column: media-6.xlsx-Zone2_Markers-Gene

Genes (294): SPMIP6, HAL, SERTAD4, AASDHPPT, ZBTB3, TBC1D8B, ABT1, RD3L, HSPE1, APOC2, MAFK, HSD17B13, CD180, CEACAM21, JADE2, LRRC4B, SDS, MMP17, CLDN2, A2M, SMCHD1, MAOB, KRTAP27-1, SORD, OR51T1, MREG, TFAM, PRM3, FDFT1, CPA2, OTUD7B, C19orf47, NARF, VLDLR, DNAJC30, PI4K2B, ABHD13, BGLAP, PLEKHA2, CLDN4, OXSR1, MRPL21, ZNF778, PPP1R3E, UGT8, SMN1, NAIP, MICOS13, CFAP20DC, SPEF2, DOLK, OIP5, ACSL4, RPS4Y2, KCNJ12, NDUFA5, TAS2R39, MCL1, HNMT, ZNF358, ARHGDIB, COA4, ZNF585B, ITM2A, OR8U9, FDPS, C8orf88, ANXA10, BRF1, UNG, AMY1A, CYP51A1, THAP3, LAMA3, GLS2, ITGA4, RLF, PLA2G2D, TNFRSF10B, UBE2Q1, ILF3, SCRT2, ADAMTSL2, WNT2B, FFAR4, CEP192, PAPLN, RNF138, MYO10, SCNN1A, METTL27, HOXD3, S100A4, DLX1, GPKOW, SCGB1D2, RGS14, RRM2, CCNG1, NEGR1, GLB1L, HIF3A, XPO4, OR4N5, KCTD8, TREML1, CKMT2, BRF2, WBP1, HYCC1, DNAJB1, MIEN1, ARHGEF17, MAP2K6, HSD17B7, KCNA2, ZNF718, CREB3L1, HSPD1, CEP78, APOA4, IDI1, LCE3D, IKZF2, CDHR5, CDCA2, MON1A, AAR2, JUN, TPI1, TEX46, TGM3, GOT1L1, NOL4, RAI2, MYOG, TAS1R3, FRMD1, ADGRD1, NUDT4, HAPLN3, POSTN, GABRA3, MAP7D1, ARL5B, SLC13A3, UBE2E3, ANKHD1, FAM216B, BAG3, EGR1, CYP2U1, NPC1, RPGRIP1, PITPNM3, NTSR2, ATP5MGL, DEPDC1, RBM34, PLCB2, VMA21, KLHDC1, STON2, FANCG, RUNX3, GRK7, FOXR2, LUC7L3, BEX3, OR4D6, PPIB, GAB3, RSPH1, NTS, REV1, TYROBP, HSD3B7, IL22, SLAMF1, VSIR, GALNT16, PRR3, GDF1, OR51B6, PTP4A1, TUT7, FAM187B, TBX5, MAP9, DUSP29, APOL1, TAS2R45, PCSK1, CAMTA1, GLI3, LGALS9C, PRAMEF12, UGDH, ZFR, MUC1, ZNF202, CCDC17, SAMD8, SMARCAL1, OAZ2, CGAS, TTC28, TRIM35, FOXA3, JCHAIN, SERPINB11, ETNPPL, NDST3, RNF187, OPN5, LCT, NSDHL, CDR2L, ZNF670, TTC9, BIRC5, GMPPA, PXDN, TSC2, WDR3, MRGPRX1, PRDM5, RAPGEFL1, GGN, SNX3, MS4A6E, RASSF1, SLCO1B3, GPRC5D, MMD2, RAB3A, TDRD15, EXOC2, ACER1, BTBD16, CLN3, CRABP1, GPR142, REPIN1, SNX1, USP6, GNG7, MCAT, ANKRD50, H4C5, ATG16L2, STING1, TDRD9, LCE4A, FBLN5, UTRN, RTL5, IFNK, ULK1, OR52N2, KICS2, ARSG, DKK4, KHNYN, ITGB3BP, B3GALT5, ITK, KPNA2, RNF151, EXOC3L1, CMKLR2, HMGB2, SLPI, OR2B11, CEMIP2, PLEKHS1, MRPS12, PRKCG, MOSMO, MIF, FAM78B, MMP13, CDY2B, ADGRE5, SLC25A41, BTBD2, SAP25, MUC15, RFC5, ALOX12B, GMPR2, SLAMF7, AVP, HOXA9
Column: media-6.xlsx-Zone3_Markers-Gene

Genes (23): HOPX, AQP5, FURIN, TP63, IL10RB, ACE2, MUC5AC, MUC2, SFTPC, ABCA3, CC2D1B, IFNLR1, NAPSA, DHX58, PGC, SCGB1A1, SF3A3, SFTPA1, SFTPD, HAS2, SFTPB, MUC5B, MUC13
Column: media-4.xlsx-SuppTableDSPCovidProbes-TargetName; media-4.xlsx-SuppTableDSPCovidProbes-HUGOSymbol
Caption: captured the expression of over 18,300 genes on the WTA, including 27 SARS-CoV-2-relevant probes (**Extended Data Table 2**)  Extended Data Table 2: NanoString GeoMx Digital Spatial Profiling (DSP) Whole Transcriptome Atlas (WTA) SARS-CoV-2 additional probe set

Paper: PMC9628199
